Paper: PMC13745417
Gene lists read by software from the paper's tables and supplementary files (Rummagene). Names were converted to human gene symbols, whatever the organism studied; row order is not kept.

Column: 12035_2026_6296_MOESM2_ESM.xlsx-de_phosphosites-gene_name
Genes (2478): IGF2BP1, ASAP2, STIM1, NDRG1, SFT2D2, MRPS16, TLE4, CBLL1, BCL6, TEX2, ISY1, MEPCE, ZNF592, ARID5B, TCP11L1, N4BP1, SNAPC4, KIF21B, GBF1, FAM124B, NFRKB, MED26, MSH3, RIN3, CD226, GORASP2, TLN2, RAB30, RLF, RBM15, ZNF789, MS4A1, ZYX, TRAPPC12, TNS1, LSM12, NCOR2, BMP3, SEC62, SLC4A7, NCBP1, UTP14A, PCNT, ABCA1, GP1BA, GIT1, FUBP1, TMEM154, TFDP2, NCOR1, UBASH3B, SCAF1, STK10, FCER1G, WIPF1, DDX1, SIT1, DENR, LRCH1, ABLIM1, KIF5B, PHF10, TP53INP1, EIF4H, CCAR1, RFTN1, IRF2BP1, LIMA1, TBC1D10B, DDX21, DOCK5, FBL, DNMT3A, TARBP1, ANKRD27, TBC1D1, PAK2, HSPD1, DEK, TRIM22, LIME1, EFHD2, BABAM1, XRCC6, MAPK1, TNFAIP2, NEXN, PFN1, DNAJC21, HIRIP3, EIF5B, ABCF1, SMC3, IRAK3, PGRMC1, RAVER1, ATG16L2, SERBP1, ZBTB14, PCBP2, LUZP1, MYO9A, PAICS, GTF2F1, DNM1, IRAG1, NPAT, MCM2, RPUSD2, TAF10, NDE1, DMAP1, LY6G6F, DDX24, ATL3, APOBR, TXLNA, VAPA, CPEB4, MAP1B, MAP2K2, GPAT3, NUP153, BASP1, CBX5, STAT5B, SNX11, NSFL1C, PSMB10, MCM3, TMEM9, DNAJC2, ATP2A2, MINDY1, DOCK9, PURB, BCLAF1, LSM14A, MED1, EML4, SEC22B, CSTF2T, MCM3AP, NDRG3, GCC1, APOD, EPPK1, TAGLN2, SCAF8, LRRC39, ARFGAP3, CHD8, PPIP5K1, RTN4, STARD3NL, SRSF11, SAXO6, SETX, BCL9L, NLRC4, ARHGAP12, RASA2, CCPG1, GIMAP1-GIMAP5, ITSN2, RADX, ARID1B, GALR3, ERC1, RBM23, GNL1, RIPOR1, CSNK1G1, PHF14, CALD1, MTA1, PSEN1, SASH3, TPM4, ATF7IP, MFSD2B, CSDE1, DMP1, ATP1B3, CSRP1, SNX12, ZMYND11, ZFR, PPP1R3E, PEAR1, PSMF1, RBM6, SPATA2L, RSBN1, MBOAT2, MYO1G, EPB41L3, FUBP3, AP1AR, BICRA, AKAP10, GIMAP4, SPTA1, PLCG2, TMX1, HSP90AA1, RALY, PPP6R1, POLR2A, MIGA2, TSC22D3, SPI1, BBX, IL6ST, LRRC40, BCL10, STON2, HDAC1, ANKLE2, SMTN, ABCC9, CAMK4, VRK1, PPIG, ZNF511-PRAP1, ZKSCAN7, ZFAT, SBF1, ZMYND8, ZRSR2, HARS1, HOMER3, WDR4, USP19, DTX3L, TAF7, ADNP2, USP8, H1-2, DOK1, AKAP13, ARHGEF2, ARL6IP6, SERPINA10, PIK3C2A, LBH, MAML2, RHOF, SETD2, USP47, PPIP5K2, RSL1D1, HBA2, DOCK7, KIAA0825, PRPF6, CLDN5, IQSEC1, CCDC25, POLR1G, ZRANB2, PPP1R3D, RBM12B, GPRIN3, AKT1S1, TTC7A, WASHC5, BORCS6, GON4L, LMNB2, ZC3H12C, MIDEAS, PLCB3, LYSMD2, CRAT, C9orf78, NSUN2, MRPL2, CRTC3, ABTB2, MMRN1, MORC2, SNAPIN, SSB, CHAMP1, F2RL3, MTFR1L, EXOC2, SCRIB, USP7, COX4I1, TANK, INTS13, ACSS2, KMT2B, GTF2I, DNAJC8, MAP1A, LARP1, POLG, HERC1, MAP3K1, CLIC3, HIVEP2, KCNAB2, MIA2, CDC42BPA, HDGFL2, AFTPH, ABI1, SNIP1, HMGN3, CCS, SUZ12, CARD11, BTAF1, NCOA2, MAP4K2, ZNF316, PDHX, CYLD, ZNF217, KDM1B, BANK1, ABLIM3, NFATC1, USP20, VTN, BRAT1, SPIN1, MPHOSPH8, TBC1D9B, SHTN1, PTMA, WDR43, FRMPD2, MARK2, PPP1R9B, PBRM1, OSBP, CCRL2, DDX20, DBN1, AGAP3, PECAM1, MYO9B, NWD2, TSC2, CCP110, DHCR7, AKAP12, ZSWIM8, PSMD1, EDC3, MRTFB, DPPA4, SRPK2, CBFB, C19orf33, RPS8, WRNIP1, L3MBTL2, VAV1, ITGB1, TGOLN2, IGFBP1, PRKCQ, ZBTB40, KAT6A, HDGF, TMX4, SAE1, NEDD1, GRAP2, RIPK2, LRRC47, RALGAPA2, BAZ1B, FRAT1, VTI1B, PRKDC, EML3, CD79B, NUP214, SRGAP2, CYTIP, MDFIC, RABL6, CORO1A, DDX3X, ARMC10, POU2F2, STK11IP, FIP1L1, KDM3B, PLCB2, PLEC, YBX1, SH2B2, MTSS2, NBPF3, MEFV, PPP1R2, ARHGEF11, LASP1, EIF3D, H2AC21, SRRM2, CFTR, ARHGEF10, LAS1L, DNAJC9, DHX16, EIF3A, CDC26, FLYWCH2, TRRAP, RYBP, CCDC88B, GPNMB, DNAJB6, ATP11A, DCAF8, CANX, HPS5, PRKD3, RPTOR, DCAF5, PLPP6, XRN2, OSBPL7, CCR5, ZFP36, LYN, CYBA, CENPB, ZC3H13, ZFAND1, GCC2, AP1M1, FNBP1, RB1, PITPNM2, PLPBP, PPHLN1, PPP3CC, ARHGAP25, TRIP4, TRAPPC10, WDR11, CD47, G6PD, TP53RK, TMBIM1, PRAM1, TPM1, PHACTR4, ZFYVE26, PRAG1, MAVS, TAF3, SYDE1, GLYR1, EOMES, TOPORS, GSE1, THRAP3, RGS19, LDHA, MRPL39, WDR1, FHOD1, STK24, CCDC6, NUFIP1, PIEZO1, IMPDH1, PWWP2A, SLC9A9, TERF1, SLC2A3, PCF11, ZNF639, BRAP, LEMD2, KYAT3, FGD6, KDM4B, CD4, HPS4, G0S2, KIF1B, ALDOC, ATE1, BET1L, USP24, CAMKK1, SEC16A, PDLIM2, CLNS1A, NOL8, CHD2, FYN, H1-5, FOXK1, LAT2, LEO1, ACBD4, THUMPD1, RGCC, LNPEP, ERICH1, RUNX1, FLNA, PARP1, TLE5, PTGES3, H4C16, SMARCC2, CYBRD1, ITGAL, PELP1, RAB12, TUT4, WDR13, DNA2, TUT7, MGLL, ACTN1, ATXN2L, STOM, FSIP2, TFPT, WDR74, WDR37, MARF1, FHIP1B, BUD13, CXCR4, CHD1, OSBPL3, OGFRL1, ELK3, SNN, ZC3H14, FTH1, RAD23B, SLAIN2, BICD2, DPY19L1, FLOT1, FNBP4, MON2, ANKRD12, TMEM115, GRSF1, KDM3A, NSF, BRD4, ESS2, KIF16B, CD2AP, KDM2A, NCAM2, H1-0, RPS10, VASP, POGZ, SCAF4, RAB3IL1, SLC5A7, SUMO1, MAP4K5, EIF5A, KIDINS220, SRSF9, SLK, GUCY1A2, MSX2, VDAC2, ACAP1, HP1BP3, TTC33, CEP170, HSP90B1, PANK2, FADD, UBOX5, CAVIN2, TAF12, NSD3, SOS2, STRN, SLC4A1AP, BLTP3B, VPS13D, ATP8A2, MDH1, CROCC, BRPF1, ATP13A1, GTF3C2, CWF19L2, IQGAP2, H1-4, ADAR, TNS3, CTDSPL2, ADAM17, TJP2, RPS27A, PNN, EIF4G2, ORC2, DGCR8, ZBP1, CASS4, SMARCA5, ZNF652, ITPKB, INPPL1, RANBP3, C1orf35, AK2, LY6G6D, P2RY8, SNTB2, POLD3, SPTBN1, FAM111A, AFAP1, SLC26A6, PGRMC2, KIF4A, RBM8A, RBM25, SNX29, SSH2, PPFIBP1, SUPT16H, KANSL1, ANKRD17, MLF2, SETD1B, MYCT1, UFL1, IWS1, ESYT2, AMPD2, AKAP17A, ARID3A, PEX16, MSANTD4, C17orf75, MECP2, MTMR12, C5AR1, L1TD1, HMGN1, PARVB, GCLC, PRDM2, SDE2, RPS6KA1, ARHGAP27, GCN1, IRF2, SF3B1, SPTB, LGALSL, DBNL, TASOR, KALRN, PRKRA, NOP14, ST6GAL1, EEF2, LRWD1, SUGP2, TRAPPC9, RERE, CCDC88A, MAPK3, SETD1A, RUFY1, KHDRBS1, MLH1, TALDO1, SIPA1, ANLN, BLNK, TNFAIP3, ARFGEF2, RASGRP2, CLIC1, PPA2, LSR, BIN2, WDR20, NCOA7, UBE2J1, NTHL1, SUPT5H, THOC1, SIGIRR, PBXIP1, PRKAG2, CENPV, C12orf75, SPN, FAM91A1, UBAC1, PDS5A, TAOK3, PLCL2, R3HDM2, PPL, PPP1R7, PPP4R3A, PLEKHF1, ZZEF1, PPP1R3F, BMP2K, DCUN1D5, SLCO1B3-SLCO1B7, TBC1D10A, INTS1, KAT7, SSH3, LIMD1, ZBTB7A, EPB41L1, NELFE, AAK1, USP42, KIN, HSD17B4, CD300A, RFC1, CASC3, PIP4P2, MPLKIP, PFDN4, GATAD2B, STRIP1, MICAL1, SYTL3, ARGLU1, METTL3, ARHGAP4, CEBPE, NCK1, SGK3, TRIP12, NIBAN2, TRANK1, RPS6KA4, MAPK8IP3, CCR1, HECTD1, CERT1, STX11, GAPDH, DBR1, PLA2G4B, KMT2A, GGA3, F5, TRIM24, GRK2, CNOT1, UBA1, CRTC2, COPE, HNRNPL, CETN2, ATM, ITCH, USP9X, CCNY, SIPA1L1, CKAP5, LATS1, ARHGAP1, UBAP1, COMMD3-BMI1, NUDT5, SNTB1, ENSA, GCOM1, CAST, SEC61B, USP15, NDRG2, MARCHF7, GPBP1L1, RBM7, ACTR2, EXOC3L2, RTF2, STUB1, RAB11FIP1, DENND4B, LYAR, BNIP2, EIF4G1, EPB41, URI1, SLC2A1, NUP205, MSH6, MSL3, CAD, ITGA2B, SH3BP2, TFIP11, NSRP1, CYP7B1, USP39, RRBP1, SCAMP2, MYO5A, BAHD1, PHACTR2, ILK, LUC7L3, PGM1, BAZ2A, KLF3, PLCG1, CRIP2, RETREG2, PAXX, REEP4, FAM76B, ARHGAP31, ITSN1, DAPK2, MYBBP1A, MTOR, DNAJC5, UBR1, LIG3, FAM53B, HBS1L, AMDHD1, CREB1, PIK3R1, BCL2L13, PAN3, TBC1D14, EPB41L2, RPL30, ZC3H4, HLA-DPB1, SRP19, FHOD3, DAAM1, SLAMF6, MON1B, PDE3A, SLC66A2, EXD2, MCCC2, RILPL2, UBE4B, MKI67, CRIP1, OSBPL11, EHBP1L1, CCDC86, RECQL, PLCH2, VPS13C, AIF1, DGKI, PCYT1A, SLC39A7, H3-3B, STBD1, PDHA1, AVPR1A, ZFP36L1, DDI2, LCP2, HDAC6, LCK, WIPI2, GIT2, NIPBL, MACROH2A1, CCNYL1, KIAA0930, SLMAP, ZBTB21, GNAS, AKT1, PRKACB, KIF13A, PRP4K, HNRNPDL, CDK13, SEPTIN6, MAP3K3, ANK3, PFKL, FCHO1, KTN1, BACH1, TJP3, CD247, GPA33, AHNAK, PHF8, PCIF1, PIAS1, SLC22A15, ARHGAP45, TTN, ZFPM1, RAF1, VPS51, BRMS1, DPYSL2, ZMYM3, PSMA5, CRACD, EVI2B, SHC1, FNBP1L, KIAA1671, TEX264, PRKAR1A, MPP1, CPSF7, RFLNB, OFD1, ASH2L, PRPF38B, PTPRA, INTS12, TJAP1, BAG6, CEP41, NONO, RSPH6A, LARP7, DNHD1, SDHA, CCNL2, LAMTOR1, FKBP15, GK5, LNPK, TRUB2, NAA10, SIK3, EIF2B5, LIMK2, MYO1F, MYLK, RANBP1, MICALL2, SEPTIN5, SP140, ARFGEF1, XPR1, DHX29, RBM26, CCDC43, TRIP11, PLXNC1, MAP7D1, MRTFA, SRSF2, STMN1, ADD3, BRD9, PRPSAP2, GAS2L1, ADD2, VIRMA, LCP1, ARHGAP18, RSRC2, WBP11, VPS4A, ATP8A1, TNRC18, ZDHHC5, REST, NHEJ1, ADNP, TMEM102, TIAM1, HNRNPC, DNAJB2, ARHGAP17, CC2D1A, GOSR1, BLM, RABEP1, JMJD1C, GFPT1, UIMC1, MGMT, TDRD3, BCLAF3, PALLD, JPT1, RHBDF2, BCL9, UPF2, KIAA1328, PLXNB2, BANF2, ZNF560, PPAN-P2RY11, C6orf47, WDR77, C2CD5, SYMPK, ARHGAP30, FLNC, HNRNPH1, SERINC1, SAFB, MAP3K2, BLTP2, TRAM1, TTYH3, TMOD3, PMF1, PTK2B, CEP43, THEMIS, NCF1, EIF4ENIF1, ITGA6, SLC35A4, EAF1, ZBTB38, HUWE1, MICAL3, PGM2L1, SUB1, CYP1A1, HSD17B6, BRPF3, C1orf141, PEA15, MTF2, TBXA2R, RPS14, ALDOA, RBM27, MYCBP2, NBAS, NR3C1, P2RX1, TMCC2, CLEC2L, SLC41A2, ZRANB1, TRIP10, AHCTF1, PHC1, MTMR10, ARAF, SIRT2, MFAP1, TNFRSF14, USP36, FAM117B, IBTK, RALGAPB, RIPK3, EIF4A3, KMT2D, RGL2, COIL, PPP1R10, SEC14L4, USO1, ARMC3, VCPIP1, EP300, MCF2L2, CARHSP1, PPP2R5D, RFFL, RABGEF1, PAF1, CWC27, CCT2, HNRNPA1, RGS14, NOP56, ACO1, VCL, ACSL5, PIK3R4, CAPZA2, SSBP3, DPF2, MEN1, RRP8, DAPP1, ADARB1, NFIC, CABLES1, TSSC4, TNRC6B, WWP2, MLLT6, ADAMTS3, SRRM1, NFYA, F11R, SYNGR2, PEAK3, ZNF687, FEN1, LAIR1, HNRNPAB, SELPLG, UBFD1, RIC1, TRA2A, LPIN2, SAMD10, PFKP, WDR31, RBM33, BET1, SBNO1, STOML2, USB1, DDX52, GCSAML, RCSD1, PITPNM1, SNRNP200, CCHCR1, NT5C2, G3BP1, RANBP10, TSPAN6, SH3PXD2A, TBC1D25, KLC1, GABPB2, ATAD2, DOCK10, S100A8, ZFC3H1, KANK3, HEMGN, OSTM1, THEMIS2, LCOR, PCNX3, PALM2AKAP2, UFD1, OTUD5, ZHX1, TNIK, LMNA, GMPR2, MTMR6, CEP250, UTP18, TTLL11, DMWD, SNX2, PPP2R5C, MORC3, NKAP, IRF2BPL, GOLGB1, THOC2, CHMP7, GAB3, ZNF350, TCF20, PI4K2A, AHSG, CENPH, S100A9, STRN3, PIK3CD, ROCK1, CTSG, AKNA, WASF2, SNW1, ARK2N, KCTD12, EMILIN1, RGS18, TRIM33, RASA3, DYNC1I2, CTDP1, PRRC2C, PML, RBM17, LRRFIP1, HMGB1, PACS1, NFATC2, SH3BP5L, TRA2B, FOXO1, NELFA, CIC, PCM1, TC2N, CASP10, TET2, RPS6KC1, NUMB, PARP4, LRBA, INPP5B, SAP30BP, SELENOP, HACD3, TCP1, RASSF2, RAN, LTB4R, CD2BP2, NOP2, TMPRSS11E, DYRK1A, DCP1A, CCT4, SEPTIN2, HMGB2, TMA16, BTK, DMXL2, OSBPL5, RGS6, EEIG1, TGFB1I1, YTHDC2, SCAF11, ZFP36L2, CSE1L, PTPRCAP, ITPR3, BCAS3, RBM15B, HDAC5, HMOX1, NUFIP2, STX12, FRMD8, HNRNPA3, NCKIPSD, PRG4, TREX1, EBAG9, GPN1, PTK2, SRSF1, IL10RB, RAD50, SEMA4D, PHF3, CDAN1, FOXJ2, SEC23IP, TRAPPC14, TBC1D15, RBMXL1, TSLIG3A, CAPS2, CEP350, SH2D3C, CD109, EIF3M, STRIP2, PKP2, HCFC1, FAM53C, ZMYM1, HABP4, APC, ZNF98, KIF20B, HEPACAM2, TESK2, MFSD6, NMI, IGF2R, PRRC2A, HNRNPA0, DENND2C, BAG2, SMAD2, GLCCI1, ARMC1, VPS4B, BCKDK, ATAD5, ECHDC1, ETV6, EEF1B2, THYN1, FKBP4, NCBP3, USP5, PAPOLA, RBL2, MCTP2, RGS3, PTPN12, SCML4, ZNF318, SNX5, SNRNP70, ZC3H11A, ARRB1, CD22, SAMHD1, MDC1, CD5, SRSF7, SH2D1B, RAD51, TLN1, PDE3B, DSN1, HMGN4, FGR, REPS1, YOD1, GMPS, TAOK1, AKAP8L, MBTD1, PRKAB1, NCF2, STK11, MYO1C, RALGPS2, ATP6V1H, YAF2, HSF1, PRKCH, MSN, SAMD14, PITPNC1, ARHGAP6, GOLGA4, RNF213, VPS50, MAP1S, BIVM-ERCC5, GPR174, AP3D1, PTPN2, BCAP31, GRIN1, WBP4, HAUS6, AGAP2, EPN1, SEPTIN7, ADD1, CHCHD4, WASHC4, ZNF608, RABGAP1, NCOA6, NOSIP, EDF1, R3HDM1, MAF1, LRRK2, ABR, CCDC9B, PLCB4, MKNK1, TOMM70, XRN1, BAP1, PCBP1, FGA, STT3B, PRKD2, NUP188, IRAG2, XKR3, LRP1, CLIP2, ITGB2, SPTAN1, NMT1, MAP4, GAPVD1, PIKFYVE, EPS15, NUP50, GPATCH8, APTX, HNRNPM, ARID1A, MAST3, BRF1, PRKAR2B, STK4, INA, ALAD, JCAD, KIAA1755, PAPOLG, SCYL2, U2AF2, DCTN6, POU2F1, RAB3GAP2, BRD3, BIN1, SCAMP3, NOP58, GPSM3, RRP1B, RCOR1, SMARCD2, UBAP2L, TPR, PEX10, NCOA5, TEX46, MIIP, ATG2A, ERMAP, REPS2, TASOR2, ELOA, ZNF829, RECQL5, MYH11, DUS3L, ZNF382, CDS2, CEP78, PSMG1, ZNF280C, GCFC2, AVL9, NAB2, C2CD2L, ZNRF2, ARL6IP4, PKN1, SENP7, PCNP, EHMT2, HECW1, YEATS2, RAD23A, DFFA, PPP1R14A, HDIP1, SMARCA4, ASPSCR1, SSH1, SYTL1, STK3, STXBP5, HNRNPD, INKA2, CDC42BPB, SCAP, PROSER1, BRAF, GLYATL1, RBBP6, ZNF740, SKAP2, IFI16, WIZ, TARS2, CCR2, NF2, TRIM3, UBTF, CD44, XPC, WWC3, RCC1, ZNF768, ABCC1, TRERF1, ICAM3, HCK, ACTR10, ERRFI1, KMT2C, MARCKS, QSOX1, CLASP2, MOB1A, RNF169, MAP3K5, CAMSAP1, SRSF10, CCDC88C, PANK4, FCHSD2, LDLRAP1, STX4, ELAPOR1, NCOA3, TPM3, TACC1, INF2, PPP3CB, ZNF22, SIGLEC10, CATSPERE, PTPN6, SRSF5, TCEA1, CMTM7, PYGO2, KMT5B, PGAM1, FBXL20, PGM3, EFNB1, KSR1, WDR46, FRYL, KBTBD11, NHSL2, NAA30, AKAP11, WDR7, USP10, RALBP1, SLC20A2, STRN4, SNX17, CLCN7, WDR59, AXIN1, EDC4, IGF2BP2, DOCK8, SECISBP2L, MAPRE2, CMTM6, LRRFIP2, CALU, COBLL1, PSIP1, SNX9, GMIP, PHKG2, RUBCN, KANSL1L, SMG6, DENND1A, BAZ2B, TREML1, MED12, YBX3, RAB44, ARFGAP1, ARHGAP9, RAPGEF1, WDR44, CBL, TCEAL3, EIF3B, CUL4A, USP4, COPB2, FOXK2, TMC8, YTHDC1, NFX1, TGFB1, PTPN7, CHCHD6, TOR1AIP1, LMNB1, PFKFB3, SLF2, SARS1, SURF6, PAN2, PLCL1, CD46, MPL, CDK11B, FAM234A, ARAP3, NIN, SRC, JAKMIP1, RIPOR2, SOWAHD, DOP1B, COPA, LRCH4, TCEA3, ENO1, GTF3C1, QARS1, CUL9, CWC22, ING5, PLEKHF2, UBR4, BAD, MLLT1, STAT1, NR2C2, ARAP1, PRKCB, MINDY2, PDE7A, KCMF1, MEF2C, STING1, RPS27, ADCY6, NSMCE3, CNTRL, PAWR, TOM1L1, RASAL2, CAMKK2, SLTM, PDS5B, LAT, PRPF31, DAB2, NECAP2, STX7, HELLS, TOMM22, MBD1, PDAP1, THOC5, FLAD1, SH3GL1, AKAP6, PSTPIP1, RPL17, SMC4, MTA2, SAFB2, CCAR2, TMEM161B, TSLIG2, EEF2K, FMNL3, LYST, SLA2, SLC4A2, PKN2, S100A11, CXXC1, GLI3, ANKRD26, CDK16, C16orf54, CEP131, TBC1D22B, PRPF3, ZNF185, PKM, NXF2B, KCNT2, PUM2, BSG, ITPR1, ACAP2, CEP164, ARHGEF7, NUCLEOLIN, KLF13, SLC12A2, SMARCA2, TSN, ZNF638, DOK2, ZNF800, ASAP1, CYFIP1, AMOTL1, TNIP1, PPP1R12A, ZNF215, OPTN, NIFK, BAZ1A, SIK2, NADK, FBXO6, DENND4C, SPIRE1, KIRREL2, WDR33, C1orf116, PMVK, STAM, TBC1D5, PHKA2, EXOC3L4, IP6K1, HMGA1, SQSTM1, FBXO4, SGTA, FAM110A, RAP1GAP2, SSBP2, ATAT1, KMT5A, RNF31, SNCA, MSC, HELZ, UNC13C, FLCN, USP14, BDP1, STAT5A, DIAPH1, WDR89, IKZF4, DNMBP, PPP1R35, ANP32A, LRCH3, MACF1, MRGBP, PRPF38A, ALDH16A1, RBM34, ULK3, TOM1, BBS9, EIF3J, MBD3, DHX57, RRAGB, MAPK14, INPP5D, TTC39A, MIER1, OXR1, HDAC4, CDK19, ATG9A, MADD, AGFG1, MTDH, RBMX, RAB27A, ELMO1, PTDSS2, FGG, PDLIM1, TRIM28, CBX1, H2AX, TNFAIP8, CDK12, MAP3K4, CSTF2, NCKAP5L, INO80B, PAXBP1, RBM39, CHLSN, ITGA4, RRP12, SSRP1, FKBP5, PRKACA, FAM169A, RFX2, DDX54, SND1, WAPL, MARCKSL1, CARMIL1, SIPA1L3, ZSCAN30, FRY, ESAM, COG1, TMEM134, SDCCAG8, DDX17, ALS2, HNRNPK, SLC16A3, SP3, CDKN2AIP, TMEM245, IRS2, PPP1R18, GIPC3, ARPC3, OPHN1, AFAP1L2, SLC5A10, ZCCHC17, VIM, WTAP, ADAMTS4, GYPC, SNRPD2, TAF1, GRAMD1A, PRKCA, DCPS, MAP4K4, ARHGEF12, CCZ1B, ZNF609, RPL34, GTF3C3, DCAF1, P2RY1, FYB1, CCNL1, GPR183, TRPC6, CBX3, NUP155, RAPGEF2, ZC3H12D, FLI1, DDA1, DYNC1LI1, EDAR, HSPA1B, CDKN1B, CKAP4, HEATR5B, SLC35D3, CAPZB, RAB8B, ATXN2, PARD3, GXYLT1, ZNF830, CD63, SAMSN1, MIEF1, SPAG9, SHOC2, RBM5, TOM1L2, SHROOM4, HSPA4, RNF11, EEF1D, VSIR, PHETA1, GAB2, CTPS1, PTPRC, FUNDC2, MYO18A, PBDC1, RAB35, ZKSCAN1, SPECC1L, BLOC1S3, TENM3, ITGB3, PNISR, KDM1A, TAGAP, SLC9A1, SRFBP1, ING4, ZNF804B, POC1B, NOLC1, FAM133B, SHANK3, SLC16A1, CSF1R, PRR12, NUDC, NASP, IL16, TBC1D22A, OTUD7B, PSMD2, RAB3GAP1, VDAC1, MYH8, PNKP, UVRAG, PAK4, RIN2, ADRA2A, RIPOR3, HECTD4, EVL, RAB14, PTPRJ, ATP2A3, PGM2, MED13L, COG5, SRSF4, MAST2, YWHAZ, TP53I11, EIF2B1, DAXX, THAP12, TRAF3IP3, CTNNBL1, PDLIM7, FGD3, SPTBN2, UMAD1, AP2M1, PXK, ITGB4, NUP88, RPL15, CDK7, STYXL2, ITPRID2, LRRC8A, CAMK2D, CORO7, SNRK, NFATC3, EFR3A, ZNF148, PSMD11, ACBD5, PDIA6, DENND1C, GRN, SMG5, SOS1, M6PR, RBM10, ATL1, TMEM40, LTBP1, KDM2B, ARHGEF6, ILF3, STK26, FAM107A, EIF2A, ZCCHC8, MAPKAPK2, KHNYN, P2RY10, SLC38A1, BRD7, TLE3, MCTP1, GPR18, EIF4EBP1, HS1BP3, NPM1, UPF3B, CAAP1, CD99, YJU2B, CREBZF, PABIR2, TRIR, TBC1D2B, TXNL1, MAP3K7, PHKB, SYAP1, NMT2, SH3KBP1, ABCA13, SH2B3, CLTA, ZBTB1, CMTM3, RFX5, SLC12A6, BZW1, ZNF841, DMXL1, NOL9, HNRNPUL2, KAT6B, PLEKHO1, AGK, KRI1, RANBP2, IRF2BP2, TJP1, ANKIB1, MCMBP, VPS26B, AHCYL2, NAE1, NRBP1, TAB2, KIF13B, PTGER4, RPS6KA3, FAM114A2, ELF1, TPD52L2, FRMD4B, ZC3H15, MOSPD2, TAF6, ACLY, SEC31A, SIN3A, CDK17, HSPH1, RIPK1, SCARF1, COASY, L3MBTL3, SMIM1, YDJC, CNN3, GBP3, ATP11C, PMS2, PARN, IKBKG, PLEKHM1, CEP128, LRIF1, PI4KB, ESYT1, PTMS, MFF, PPP1R12C, SZRD1, WDR26, DENND4A, ATF2, RILP, DNM1L, ADAM9, PRPF40A, ISCU, TRMT10A, CENPC, ATRX, XPO4, GIGYF2, PHF2, SLC25A23, MEF2D, ZMYM4, RB1CC1, ATAD2B, C19orf53, CRNKL1, U2SURP, TMPO, ARHGAP5, TSC22D4, GPALPP1, ZC3H8, SYNRG, PSMD14, MYRF, NAV1, EP400, TP53BP1, TMSB4X, DTD1, ATF7-NPFF, MARK3, KAT5, ERBIN, PPFIBP2, PLAA, HIRA, PLEKHO2, HNRNPU, ATG2B, PROSER2, BNIP3L, SCLY, TERF2IP, CARMIL2, SLX4IP, MTM1, PPFIA1, OGFR, ILKAP, GSK3B, GABARAPL2, RELCH, SRPK1, RPLP2, TMF1, TGFBR2, PSMA3, TMEM11, ZNF106, MNDA, PRRC2B, BCL11B, WNK1, PRKAA1, PBX2, AP3B1, MYH9, DMTN, TBC1D24, EHBP1, WAC, IFT140, GYS1, REXO1, CD33, TOP2A, ABI2, MPRIP, TCOF1, SLU7, PPP2R5A, GRB2, KATNA1, HDAC7, NHERF1, KIF21A, SON, CHMP2B, MAP2K4, PXN, SNAP23, NKTR, TLR3, ANK1, HOOK2, VCAN, MCRIP1, GPATCH11, KHSRP, ARPP19, SIRT1, MVB12B, VAPB, FES, EIF4B, RASSF5, MATR3, NBEAL2, IPCEF1, MICALL1, DGKG, PSME3IP1, CLIP4, IVNS1ABP, NAGK, SYNE1, ATP13A3, PRDM9, BOD1L1, HTT, PCDHB6, PIK3R6, RPL3, PTDSS1, RASAL3, ADGRB1, PHF20, APRT, AFDN, SGTB, H1-3, HDAC2, TESPA1, TUBB1, PI4KA, MLEC, DAG1, TMEM63A, TOP2B, SMARCAD1, EIF2AK4, CAPN15, CMIP, ESCO1, PPP1R3B, RIF1, PLXDC2, LBR, TSC1, CXorf38, CDCA7L, KLC2, SKI, PWP1, MEF2A, DOK3, EPS15L1, LDHB, KIAA0753, MINK1, TEC, SPECC1, SYTL4, DDX51, MTPN, CHD3, BPTF, PACS2, MBP, CCM2, SMARCC1, PDPK1, PDE5A, DOCK2, SF3A1, EEPD1, CLIP1, NAV3, TSG101, RETREG3, SET, DOCK11, RREB1, RTN1, STIP1, ACTL6A, TRIM21, DEF6, ANKS1A, NEK9, HBB, BRD8, NF1, EHD1, HSPB1, ABCC4, ARHGEF1, ARHGAP35, FAM171A1, UTP20, NRDC, CEP55, DNAJC17, ARFGAP2, STK38, EIF2S2, EIF4G3, TOMM20, USP34, ICE1, LENG8, NUMA1, DNAJC1, DIDO1, NUP133, ARHGEF18, KPNA1, HARS2, FERMT3, ANKRD54, PUM1, SPEN, RPRD2, CREBBP, SGPP1, ARHGAP21, RALGAPA1, PLEKHG3, EXOSC9, ERC2, SH3BP1, MAX, IGSF10, PDZD7, CSH2, EIF3C, GPI, DKC1, RP1, MIOS, RICTOR, NPHP3, NOC2L, DLGAP4, DNMT1, PHRF1, CLINT1, DMD, TMCC1, SIGLEC7, PFKFB2, SETMAR, ACIN1, AFF4, EMB, NAP1L4, CFL1, MTMR3, DBI, PRKCD, PHC3, HSP90AB1, HNRNPF, PIK3CG, NUGGC, SVIL, MXI1, C11orf68, RAB8A, RBMX2, CLASP1, DCP1B, KIF3C, CCSAP, LCN10, GTPBP1, BLTP1, GPS1, CUX1, SRRT, TPI1, SYNE2, APOB, CRACR2A, CTTN, SRSF6, UBE2O, FGB, SEPTIN9, MYEF2, CCDC137, DDX23, BCR, ALDH7A1, API5, GRB10, MBD2, FANCD2, IFIH1, GIGYF1, NCK2, EIF2AK3, LLGL2, KIFAP3, DUT, DHX30, FCHO2, EEIG2, RBM14, KMT2E, VAV2, CLASRP, CTR9, IKZF1, RSF1, PHAX, CCDC82, CNOT12, MAST4, CLN3, EXOC1, GPCPD1, CAP1, SYK, LENG1, ELF4, NUCKS1, RAB11FIP5, POLR1F, APIP, FMNL1, SART1, SP140L, TOMM34, ZC3HC1, MGA, ADGRE5, CA2, SPRED2, ARHGAP15, ARF1, SATB1, SF1, RPS3, SEMA4A, NUP98, CHD4, PDLIM5, DPM1, DDX10, SP110, RMDN3, NEIL3, GP1BB, ZNF777, HTATSF1, GAPT, SCFD1, POP1, MAP4K1, CLTC, GPR171, CEP135, GOLGA3, H1-10, SLC16A7, PHIP, POLR3C, CCNK, CCNT2, GAS7, CDCA8, KLC4, HYCC1, KCTD3, SF3B2, CCDC9, HNRNPA2B1, SYTL2, LIG1, SP100, LRMDA, ARPC5L, C1orf198, ZC3H18, MIB2, HCLS1, CFDP1, PDCD4, OR4D6, LSP1, ASXL2, PPP1CA, TRAFD1, HYCC2, TARS1, OSBPL1A, DDB2, LMO7, FLII, OSBPL8, PAG1, ROCK2, PABIR1, PA2G4, PTPN1, PAK1, RUNX3, TYMP, PSD4, UBR5, CASK, CLEC16A, ZC3HAV1, FBXO42, YY1, DISC1

Column: 12035_2026_6296_MOESM2_ESM.xlsx-de_phosphosites-GENE
Genes (210): CCNY, VDAC1, ROCK1, METTL3, CKAP4, STAT1, HSP90AB1, DTD1, PDE5A, LMNA, NCBP1, NELFE, HMGA1, RPS6KA3, FTH1, CFL1, S100A9, SRC, TAGLN2, SH3BP2, FERMT3, KATNA1, CTTN, EDC3, XPC, MAX, LYN, PARN, SIK2, PECAM1, PLCG1, GFPT1, WTAP, RABEP1, TRIM28, G3BP1, PRKAA1, MAPKAPK2, TAOK3, PAK2, STIM1, DCTN6, PI4KB, FOXO1, CDKN1B, BABAM1, PPP1R2, MAPK1, NDRG1, RUNX3, PRKCQ, REEP4, VASP, MOB1A, DAB2, LIG1, LCP1, ARHGEF7, INPPL1, PGM1, OPTN, C5AR1, ADD1, F11R, CTDP1, PRKCD, NHERF1, SLC9A1, KLF3, AKT1, NUP50, HNRNPU, RPS3, NUMA1, KIF13B, TSC2, STMN1, PDCD4, GTF2I, ATM, PRKDC, SHC1, ITGA4, NCF1, PPP1R12A, DNM1L, HSPB1, PRKACA, SAMSN1, PRKCA, LY6G6F, EEF1D, H1-2, LTB4R, SPIN1, MIIP, EEF2K, PDE3A, ITGAL, DBN1, ADD2, PAWR, CD44, USO1, SND1, PSMD11, WDR77, LRP1, HDAC2, ARHGAP18, SNRNP70, HNRNPA1, LRRK2, KLC2, ITGB3, GRAP2, EEF2, STK4, TOP2A, PRKAR2B, ENO1, PITPNC1, RBL2, UBTF, MCM2, CCT2, GP1BB, CCR5, PPP2R5A, MAPK3, IGF2BP1, TEC, ACO1, NPM1, GP1BA, PTK2, MYH9, LDLRAP1, IWS1, NCOR1, VCPIP1, SLC2A1, USP7, PTGES3, USP24, DEF6, PRKAB1, CDK11B, SMC3, TBXA2R, ACLY, FADD, PFKL, SF3B1, USP8, ABCF1, GPSM3, SH3KBP1, PPP2R5D, ARHGEF6, ICAM3, PLCB3, SLAMF6, WASF2, LASP1, FLII, MARCKS, PAK1, P2RY1, SET, ETV6, CCDC88A, SSB, FCER1G, RGS18, PRKCB, ARHGAP31, H1-4, ADAR, HDAC6, LSP1, BAD, TLN1, ENSA, NSFL1C, EIF2S2, CTPS1, SIRT2, ITPR1, IRS2, BCR, CAP1, MAPK14, GRK2, INPP5D, CBX3, DBNL, HMGB1, YBX1, YY1, NOP58, SEPTIN9, SETMAR, PGRMC1, PML, VIM, PRKAR1A, USP15, RBM17, CCDC6

Column: 12035_2026_6296_MOESM2_ESM.xlsx-de_phosphosites-PROTEIN
Genes (167): STIM1, IWS1, SMC3, SH3BP2, PSMD11, SSB, KLF3, PDCD4, G3BP1, CCT2, MAPK1, YBX1, CTPS1, PAK1, DTD1, ADAR, ITPR1, SPIN1, TOP2A, USP24, USP15, MARCKS, ARHGAP18, LRRK2, MCM2, RABEP1, TRIM28, PARN, S100A9, PPP1R12A, ACLY, HDAC6, NUP50, EEF2, IGF2BP1, PTK2, TEC, GRAP2, EDC3, DAB2, DBNL, ITGB3, KIF13B, LSP1, USP8, BABAM1, PAK2, HDAC2, PRKCB, XPC, H1-2, RUNX3, PML, ITGAL, SIK2, REEP4, RBM17, TAGLN2, PGRMC1, CTDP1, WASF2, CCDC6, ACO1, STMN1, PPP2R5D, CKAP4, EEF1D, CCR5, VCPIP1, HSP90AB1, MYH9, SETMAR, CCDC88A, BAD, ATM, METTL3, PLCG1, RPS3, MIIP, NHERF1, GPSM3, ITGA4, PRKCD, NCBP1, CAP1, SND1, SET, CBX3, SLAMF6, SF3B1, PPP1R2, UBTF, PDE3A, TBXA2R, PRKDC, PPP2R5A, TSC2, SLC2A1, WDR77, SAMSN1, PFKL, EIF2S2, ABCF1, PECAM1, P2RY1, ICAM3, DBN1, FLII, ARHGEF6, PGM1, LRP1, SLC9A1, VASP, IRS2, CDK11B, OPTN, LYN, FADD, RGS18, LASP1, CD44, KATNA1, PRKACA, WTAP, ENO1, NDRG1, USP7, ENSA, NPM1, YY1, EEF2K, NSFL1C, ADD2, STAT1, FCER1G, PLCB3, CCNY, F2RL3, DEF6, HMGB1, HMGA1, MOB1A, FOXO1, NCOR1, GRK2, LTB4R, PRKCA, PDE5A, NOP58, ROCK1, GP1BA, H1-4, NCF1, PITPNC1, RPS6KA3, SH3KBP1, KLC2, NELFE, MAPK3, LIG1, MST1, VDAC1, SEPTIN9, ADD1, LY6G6F, LDLRAP1, MAPKAPK2

Column: 12035_2026_6296_MOESM2_ESM.xlsx-de_phosphosites-SUBSTRATE
Genes (123): LSP1, RBM17, NSFL1C, SPIN1, KIF13B, PPP2R5A, XPC, ABCF1, F2RL3, FCER1G, SET, CD44, PDE5A, PDE3A, LYN, FLII, ITGA4, STIM1, ADD1, EIF2S2, ADD2, PPP1R2, MOB1A, YBX1, SETMAR, LRRK2, METTL3, ROCK1, ATM, FADD, MCM2, PML, GRK2, PITPNC1, ENSA, CAP1, HDAC6, RABEP1, PDCD4, CCDC6, EEF2, KLF3, SMC3, NDRG1, DBN1, TAGLN2, CCR5, CTDP1, LIG1, PAK1, EEF2K, YY1, TRIM28, USP7, PPP2R5D, GPSM3, RPS3, HDAC2, NPM1, NCOR1, MIIP, PRKCA, SF3B1, TSC2, SLC2A1, NHERF1, VASP, LRP1, PAK2, MAPK3, PTK2, PARN, FOXO1, DAB2, ARHGEF6, OPTN, ACLY, NCBP1, MAPK1, MAPKAPK2, STAT1, PSMD11, S100A9, KLC2, TBXA2R, DTD1, EEF1D, WTAP, SH3BP2, KATNA1, WDR77, ACO1, BAD, STMN1, WASF2, MARCKS, NELFE, IWS1, MYH9, BABAM1, VCPIP1, CCT2, EDC3, PLCG1, PRKACA, PRKCD, CCDC88A, LASP1, CCNY, PPP1R12A, H1-2, PLCB3, H1-4, NCF1, CBX3, NUP50, HMGA1, USP24, HSP90AB1, MST1, SSB, SLC9A1, PRKDC

Column: 12035_2026_6296_MOESM2_ESM.xlsx-de_phosphosites-SUB_GENE
Genes (157): TSC2, RBM17, PPP1R2, WTAP, PPP2R5D, ATM, METTL3, EEF2, PRKCD, S100A9, TAGLN2, EEF1D, PRKAR2B, LYN, ACLY, VCPIP1, NPM1, MAPK1, PRKAA1, LIG1, FCER1G, STAT1, YY1, MAPKAPK2, NDRG1, NCBP1, SSB, ARHGEF6, PAK1, MYH9, MIIP, PITPNC1, EDC3, LCP1, ARHGAP31, VASP, NCOR1, KATNA1, LMNA, LASP1, ACO1, GPSM3, DBN1, CCT2, PDCD4, HNRNPU, MAPK3, PRKACA, SPIN1, LRP1, H1-2, NELFE, OPTN, YBX1, MARCKS, CCR5, PLCG1, LSP1, HSPB1, SLC9A1, DNM1L, PRKCB, DTD1, TRIM28, BCR, PRKAR1A, PLCB3, PSMD11, PPP1R12A, SLC2A1, USP7, CCDC6, GRK2, SH3BP2, GTF2I, USP24, FOXO1, SF3B1, NSFL1C, PTK2, SHC1, STK4, PRKAB1, BABAM1, IWS1, MAPK14, PML, CD44, ROCK1, HMGA1, MCM2, NUP50, WDR77, DAB2, CAP1, WASF2, TBXA2R, CCNY, RPS3, CDKN1B, ABCF1, GP1BB, PRKCA, HDAC2, FERMT3, XPC, BAD, LRRK2, VIM, GFPT1, RBL2, NUMA1, PRKDC, ADD2, HSP90AB1, HNRNPA1, CFL1, PTGES3, H1-4, KLC2, SETMAR, EEF2K, FLII, C5AR1, KLF3, NCF1, CBX3, SMC3, ITGA4, HDAC6, ETV6, KIF13B, TLN1, CTDP1, ADD1, STIM1, EIF2S2, FADD, CCDC88A, STMN1, SET, PAK2, PDE5A, DCTN6, PDE3A, PAWR, SRC, MOB1A, ENSA, SNRNP70, PPP2R5A, NHERF1, RABEP1, CTTN, SIRT2, F11R, PARN
